Source: Rummagene, which extracts columns of genes from supplementary tables. Genes are given as human symbols even where the study used another organism, and not in the table's order.

Genes (6): FOXE1, PEG10, AHR, PLAC8, RPP25, SEMA3C
Column: 12885_2025_14114_MOESM1_ESM.docx-2-Primer

Genes (8): RPP25, ARHGEF5, FOXE1, BASP1, PLAC8, SEMA3C, PEG10, AHR
Column: 12885_2025_14114_MOESM1_ESM.docx-4-Gene

Paper: PMC12001555
